Paper: PMC10124980
Gene lists read by software from the paper's tables and supplementary files (Rummagene). Names were converted to human gene symbols, whatever the organism studied; row order is not kept.

Column: IANN_A_2200034_SM5328.docx-0-Gene_Symbol
Caption: Supplemental Material  Click here for additional data file
Genes (200): ABCA1, ABI1, ACVR1B, ACVR2A, ADGRE1, ADM, ADORA2B, ADRM1, AHR, APLNR, AQP9, ATP2A2, ATP2B1, ATP2C1, AXL, BDKRB1, BEST1, BST2, BTG2, C3AR1, C5AR1, CALCRL, CCL17, CCL2, CCL20, CCL22, CCL24, CCL5, CCL7, CCR7, CCRL2, CD14, CD40, CD48, CD55, CD69, CD70, CD82, CDKN1A, CHST2, CLEC5A, CMKLR1, CSF1, CSF3, CSF3R, CX3CL1, CXCL10, CXCL11, CXCL6, CXCL8, CXCL9, CXCR6, CYBB, DCBLD2, EBI3, EDN1, EIF2AK2, EMP3, EREG, F3, FFAR2, FPR1, FZD5, GABBR1, GCH1, GNA15, GNAI3, GP1BA, GPC3, GPR132, GPR183, HAS2, HBEGF, HIF1A, HPN, HRH1, ICAM1, ICAM4, ICOSLG, IFITM1, IFNAR1, IFNGR2, IL10, IL10RA, IL12B, IL15, IL15RA, IL18, IL18R1, IL18RAP, IL1A, IL1B, IL1R1, IL2RB, IL4R, IL6, IL7R, INHBA, IRAK2, IRF1, IRF7, ITGA5, ITGB3, ITGB8, KCNA3, KCNJ2, KCNMB2, KIF1B, KLF6, LAMP3, LCK, LCP2, LDLR, LIF, LPAR1, LTA, LY6E, LYN, MARCO, MEFV, MEP1A, MET, MMP14, MSR1, MXD1, MYC, NAMPT, NDP, NFKB1, NFKBIA, NLRP3, NMI, NMUR1, NOD2, NPFFR2, OLR1, OPRK1, OSM, OSMR, P2RX4, P2RX7, P2RY2, PCDH7, PDE4B, PDPN, PIK3R5, PLAUR, PROK2, PSEN1, PTAFR, PTGER2, PTGER4, PTGIR, PTPRE, PVR, RAF1, RASGRP1, RELA, RGS1, RGS16, RHOG, RIPK2, RNF144B, ROS1, RTP4, SCARF1, SCN1B, SELE, SELENOS, SELL, SEMA4D, SERPINE1, SGMS2, SLAMF1, SLC11A2, SLC1A2, SLC28A2, SLC31A1, SLC31A2, SLC4A4, SLC7A1, SLC7A2, SPHK1, SRI, STAB1, TACR1, TACR3, TAPBP, TIMP1, TLR1, TLR2, TLR3, TNFAIP6, TNFRSF1B, TNFRSF9, TNFSF10, TNFSF15, TNFSF9, TPBG, VIP
